Paper: PMC12721125 (part 89 of 164)
Source: Rummagene, which extracts columns of genes from supplementary tables. Genes are given as human symbols even where the study used another organism, and not in the table's order.

Column: peerj-13-20467-s006.xlsx-c5_go_v2023_2_Hs_symbols-Unnamed_280
Genes (627): GOLT1B, PMS2, IFT52, PXK, RAB30, IL18, DPF2, DAB2, MAP2K2, CHD3, PTPRO, NUDT5, HMOX1, RELN, HSF1, FGF4, KLK9, HTR4, MAP6, HSP90AA1, METTL14, IL7, COBL, CBLL1, NR1H2, TMPRSS2, RAB3C, CEP97, SLC13A5, ATP5MF, CCN3, STOML2, KCNS1, OR51S1, CHCHD5, SPTBN5, PIK3R1, SLCO2A1, INPP5E, RPL14, LPIN1, TPP1, MLLT11, HNRNPK, RBM15B, GCNT2, DNAAF5, GALNT4, CFAP52, THNSL2, MSN, SPINK1, CDKL3, HSP90B1, CHRNA2, GSK3B, TAF9, TESPA1, PSRC1, RHEB, STK11, FEV, OAS3, LY96, TNRC6B, STAT3, PBX1, FIGNL2, RDX, DOP1B, NUCKS1, JAG2, SYCE3, OSR2, FOXC2, TGFB1, GK2, TLR7, FZR1, TRIM68, PPARA, PLCG1, GPRC5B, STXBP5, TAFAZZIN, PTAFR, FLT1, PMEPA1, SSH3, VEGFC, NLRP6, NEGR1, VAMP7, IGFBP4, KCNE2, CLDN7, PLEKHG6, PAK3, CYFIP1, CCNL1, PLAAT3, DAPK1, GATA1, EDN3, SLC46A2, GK, MAP1B, CLCA1, NEDD4L, GPR149, FES, E2F8, NLRP2B, SERPINE1, LATS2, FAR1, DZIP1L, CLIC6, DRD1, NOTUM, HSPA8, TWIST1, KLF5, IQCJ-SCHIP1, MYO3B, POLR3G, GRIK2, SNX17, SLC4A11, CSHL1, FAM168A, DXO, HUNK, CNTN1, ZNF276, TP63, ORAI1, EMX1, PIP5K1B, SPTBN4, NFIB, IDE, NCR3, SLC25A22, SOX8, MT3, SLC8A2, PLIN5, COLQ, VAMP5, ZFAND2B, EML5, TOMM20L, DBN1, EIF2B5, SOX7, PGM5, PRKD1, SYT7, NLGN4Y, FBXL12, CHD4, MRPS33, WNT7A, MAS1L, MFHAS1, TICRR, SHOX2, DLG4, CDKN2D, NKX2-3, CDKN2C, SP1, MAPK11, CEP68, TMEM201, RHOH, GHSR, MAVS, HELT, SLC29A1, RAB29, CYP27B1, FOXF1, IGF1, SHH, STAC3, NDUFAB1, LSM8, FGF1, CCL2, MARCHF3, MMP3, LGALS9, OTC, WNT5A, INSC, SYCP1, MATN1, CORO7, COPS8, RIPK3, SREBF1, CHCHD2, HOXC5, CNN3, GBP2, PAX6, DZIP1, KEAP1, CHMP4C, EPRS1, CD84, MAPKBP1, HTRA1, GAA, SLC25A46, RND2, SLC19A1, KARS1, DDIT3, ST3GAL3, SPRR2G, OR4X1, MYBL2, NCKAP1L, OR4M2, SERPINA1, ITPKB, TIMELESS, DHRS7, RPS6KB2, RYR3, EMILIN1, WDR72, WDR48, PLET1, SCG2, RD3, FOXS1, DISC1, ESRRA, IL33, WNT2, TOMM70, BUB1B, CYP2W1, CD248, GJC1, CUL3, NUP50, ITGB3, TRAF2, IGFBP3, RNASEL, FERD3L, NLRC4, IRF5, HEY1, TCF7L2, MTFR2, KCNA5, DSPP, RASA4, ZC3H12A, PINX1, KCND1, NEFL, SPACDR, TFB2M, RAMP2, CERS6, HNF1B, LBP, NABP1, LDB3, PTPN2, MEGF9, KLRC4-KLRK1, RIC8A, P2RX2, CLDN15, TNFSF11, IL6ST, PAK2, TRIM11, TUBA1A, NOS2, KL, EQTN, MEIOC, FOXI2, TSG101, NEDD4, GLI3, RBM27, KCND3, PPM1E, IFNG, OSBPL6, NSMCE2, ZPR1, DTX1, PDLIM7, OXTR, RASA1, PCLO, MERTK, CYBB, CEL, FXR2, G6PD, CGA, PTCH2, TESC, HKDC1, NCSTN, CSF1, RAB32, RANGAP1, SEC13, STK38L, VTN, JDP2, SLC9A9, UNC119, MMUT, EDN1, EID1, SMPD4, ZNF830, TET1, FAM209A, MUS81, RABL6, SERPINH1, UNC5D, ITGA3, SERPINB2, PUM2, SPECC1, GABRG3, UBE2N, RBMY1J, HECW2, GPC1, SCN9A, SNW1, TCL1B, EDN2, GRIA4, KCNIP3, CLECL1, FOSB, LRCH4, NEXN, IRGM, CIB1, MCUB, TMED10, NRP1, MECP2, HINFP, SLC38A4, EPM2A, GIP, PCNT, KLF7, H3C14, CHMP1A, EGR1, H2BC21, CLTC, JAGN1, SGCA, UBAC2, FBXL3, FOS, GOLGB1, PIK3C2G, GSN, CEACAM8, IL27, PRORP, GATA2, FOXB1, CRBN, WNT9A, EGF, MRPL49, PYCARD, SQSTM1, SDHAF3, GAL3ST1, MAP4, LY6G5B, MCOLN2, DLGAP2, IMPA1, NDFIP1, NPPB, DEDD2, STAT1, ITGA4, REST, ERCC3, ZNRF1, RGL1, OTOF, MC4R, CCDC154, FOXP3, PLCG2, GSTM4, HDAC9, CDC42BPG, MESP1, GHRL, TRIB3, CTSS, PCK2, SEMA4C, SOX12, ZNF592, EEF1D, FGR, LAMTOR3, VSTM5, ITGA6, KIF2A, CELA2A, RHOA, EPB41L2, EREG, DGKD, MSTN, LRIG3, SLCO1B3, USH1C, ZXDA, KIF14, FANCD2, EN2, SCN8A, NOTCH2, ROCK2, GFRA1, PTPMT1, FYN, RPP30, TOPORS, SCN2A, FAU, SEPTIN9, PCK1, HTR2C, PTPN22, HOXA2, DYDC1, GP5, LSM1, PKLR, PPP1R12B, COA8, ETS1, CYP7A1, PTPN1, CTCF, MAGEF1, NCOA2, PER3, MIB1, OR2S2, FSTL4, PLD6, ITGA7, KIAA0319, NLRP13, LCMT1, MRNIP, SMPD1, PRDX3, EP300, FASLG, CLBA1, DGAT2, SYT17, SRC, TGFB2, CLOCK, HAX1, PCID2, DDX11, PARP3, FMNL3, HEXA, EIF4G2, ECE1, CUX1, MED16, RPS19, GPSM2, ESR1, SPI1, NLE1, FBXO48, NKX2-6, KBTBD2, PKD1, PIKFYVE, MYL12A, RPLP0, RYK, CLDN5, PDGFRB, DRD3, CRYBA1, MARCO, FHDC1, UBE2C, TBX1, CYP2U1, TBC1D3I, GABBR2, MYOM2, CHPF2, KIF13A, ESRRG, SPP1, SKIL, CDC42SE1, UBE2D1, SRGAP2C, RNF186, ELMO3, HLA-DRB1, OGA, RPS6KA2, CORO1A, PYGL, NUBP2, LGR4, TNFRSF9, RCL1, GAMT, WNT7B, CLIC5, XRCC2, LACRT, MEAF6, HSPB6, FER, MLLT1, TACR1, KCNJ3, PRKAB2, CDK3, IFNL4, ESPN, PIN1, GAPDH, GH1, KAT14, EFNB3, STMN3, HLA-DQB2, PHB2, SMARCD3, CTNNBIP1, TBX21, NGFR, FZD5, FMO2, FMN1, MTOR, TBC1D10C, GTF2H1, LPL, PRAMEF6, KCNH2, SYTL3, NENF, STAU1, MARCHF7, TRAM1L1, CHI3L1, KDR, MAPK3, NAT10, PABPC4, GRAP, DOCK8, MAP4K5, WTAP, CRADD, CD300A, H3C7, POU4F1, FGA, OR52K1, SLC17A8, CREM, EPN1, WNT6, UBA5, TRIM37, ZNF404, SIRT6, DEFB103A, ZRANB3, PLOD1, RC3H1, PTPRC, KCNB2, IL31RA, MUL1, TACSTD2, DCTN1, TIMP1, CSF1R, NR1H3, PTEN, KCNQ5, PF4V1, FKBP4, MAD2L2, ROBO1

Column: peerj-13-20467-s006.xlsx-c5_go_v2023_2_Hs_symbols-Unnamed_281
Genes (626): NLRP1, KBTBD6, HEY2, NRIP1, COBL, CEMIP, RAB7B, NDRG4, RGL2, GSK3B, ENDOU, COMT, KCNE1, NPR2, SYCP2, RPL30, KIF2B, CDK4, PPM1F, PPIA, FBH1, PCSK5, KLK6, NGF, PLAAT4, GOLPH3, EFEMP1, ICAM1, ZNRF4, IMMP1L, EPB41L3, GPC3, HES1, FLT3, WNT8A, SGCD, LOC102724560, SRC, LUC7L, LEP, CYC1, GSTP1, LCT, TOR1A, DRC8, WDR5, SPINK1, SOCS1, HNRNPA2B1, PLAA, MALT1, CLIC6, PLPP1, RAB27A, UBE2V2, SLC19A2, CHD5, CYP39A1, P2RX3, SCN9A, MYL12B, PGF, TCIRG1, DCX, MESP2, FOSB, EVI2A, DAB2IP, OR4X2, GRAPL, LRCH4, PRDX4, GAR1, DEFB103B, ZW10, GK2, DDIT4, TPBG, DYDC2, SCN2B, PIRT, GK5, H2BC4, JAG2, TRIM8, ZNF418, MARCOL, GIPC1, HEXB, ERCC4, RAC1, PAFAH2, GADD45GIP1, NF1, PLEKHG7, MYO19, FAN1, FERMT2, POPDC1, OGT, FLII, FGB, ZXDC, GRID1, FBXL4, MED17, METTL3, SLC11A1, LY6G5C, GCNT4, EIF4G3, HLA-DRA, HNRNPL, SLC26A11, GABARAPL2, HYKK, NET1, CCDC186, TBXA2R, RBM39, DLGAP3, NDFIP2, CFAP53, DRD4, DDI2, GH1, RNASET2, PPP3CB, SPTBN4, RAB31, TMEM38A, SP7, SNCA, CRLF3, CTCFL, NTMT1, FGF5, DUSP1, CUX2, ATP5MG, TUB, MBD2, CEPT1, CEBPB, STAU2, PDCD10, WDR62, TRIM38, KCNAB2, METTL15, EML2, ST3GAL4, GAPDH, HTT, HTR5A, FGF10, NR1H4, ROBO1, ROCK2, MAPK13, CDC42SE2, CLCA2, SLC1A2, DGUOK, ENAH, MET, OR2T1, MDK, SYT2, SMAD3, LIMD1, FOXD1, MAP1S, PDLIM5, RFPL1, PDPK1, EGFL7, EDN3, MMP7, SRARP, STAT3, NABP2, HSPA1A, CLTCL1, SV2A, WT1, SYCP1, TRIM28, CDKL5, SEMA5A, SLC25A23, MARCHF4, SPAG16, MCOLN3, TLR9, GARNL3, CHMP5, NPNT, OASL, RASSF2, RAB38, VAMP7, WAS, CRHR1, CNP, TCIM, ZC3H13, UBQLN1, MEIG1, UBE2D1, IL4, MRPS34, PIM1, JAK2, ERBB4, CYP7B1, CD274, KAT2A, S100A8, TBPL1, UBE2D3, SRI, SMC2, DAG1, DTX2, WNT4, DDX39B, EML6, KLF4, DHRS7B, MTHFR, SMARCA4, TFE3, PLPP6, RNF187, MC5R, FZD4, RXFP2, SKOR1, NUDT7, CDC6, CCNB1, LYPD6, FMO5, CHPT1, MTM1, KCNC1, FRZB, TMA16, CGB3, EDNRA, SIRT1, IREB2, HSP90AA1, SLC45A3, NUP54, IGFBP5, SFTPD, SWAP70, MBP, VAPA, FSTL5, GBP3, RASA4B, PHLDB2, TPH1, S100A12, NRAS, SREBF1, CSNK1D, CDKN3, FOXJ1, SOAT1, KLK8, PBX2, EGR3, HOXA3, KCNE3, LRRK2, ERP44, FPR1, ITGA5, SERPINA3, PTPRJ, H3C15, PRKAG1, PKD1, IGF1, IKBKB, FECH, ITGAV, CRIPTO, MRPL50, IRS1, ORMDL3, CTSV, TMED2, EID2, MYO16, PIN1, GOPC, OR4M2B, REST, MICB, TRIM15, PDPN, CYP2W1, MYOT, MEIS2, DAB2, SON, GSX2, FHL3, GLI3, TET2, HNF4A, CEP70, NLN, NOTCH2, PFN4, PUM1, CCNL2, HAP1, MAPK7, PTK2B, SLC17A1, CSF1R, TNRC6C, EDN1, SPINK2, EGR2, RGN, RDH10, TRAF2, FN1, GP9, PLCG2, SOX13, GAS6, DKKL1, MICU1, PCNA, NEURL1, INSM1, IFNW1, KLHL3, HIPK1, PPARG, HMBOX1, FEZF2, INPP5F, DCC, RAPGEF3, CCL21, RPS3, VHL, FZD5, RHOJ, FZD7, PKM, CSF2, MYLK3, EVPL, TMEM119, STAT2, FFAR1, RNASEH2B, RBM17, H3C8, MAP6, SPRTN, TRAM2, GOLGA8J, NF2, HSPG2, UBE2N, MPP2, CERS2, NEFH, SLC9A1, MICAL2, GAL, FOXC1, UBE2B, MSTN, TGFB2, ECE1, IRAK3, SEMA4D, WNT7A, MAX, IRF7, FOSL1, STK3, LAMP1, VEGFA, MAPK8IP2, CNTN2, SERPINB3, RAMP3, G3BP1, VCAM1, IFI27, CIDEB, SPRR3, NUP98, EGFR, GIP, PYGM, DMD, HEG1, KLKB1, NHLRC1, MED1, CHRNA3, PALM, IL27RA, RB1, TUBB4A, ERCC6, GALNT6, NDUFC2, SOX9, CLEC3B, TNFSF18, KIF11, FBXO6, CLDN16, TF, DYNC1H1, CHD4, GRAP2, SLC26A6, NLRP7, DENND3, IHH, PURA, LHCGR, PLEK, NRXN1, FZR1, CDKN2D, KCND2, RC3H2, GATA2, PRDX2, EEF1E1, LRRC14, KCNJ5, PCK1, PTK2, DPEP1, GLUD1, DRG1, PLOD3, EPHB2, OR51T1, PRRT2, STYX, ESPL1, STIM1, NLRP3, P2RX1, LIF, RCC2, REXO4, TIMELESS, DTNBP1, MAGEA3, CYLD, PTPN6, STOM, KIF18A, TERT, RAB11A, GEN1, TBX2, KIF5B, TBC1D3K, DRD2, SYTL4, PAXIP1, MARCO, OR52K2, CUL4A, CRX, GABARAP, MSH2, GTF2H2, LAMTOR4, CLNK, SLCO1C1, NPAS4, SEC14L2, TRAF3, EIF2S2, KIF14, PRAMEF9, NEO1, ESRRB, FGFR1, JHY, NHERF1, NUDC, NCOA6, RNPS1, OXSR1, GRIK3, KCNH5, CTR9, IL2, GHR, SEC16A, NLRP14, COQ8A, FBXL13, LCOR, ECM1, TSPY1, CCDC32, JMJD1C, DNAAF6, PKD2, MAP2K3, GPX4, IMPA2, PML, RPS13, NCBP1, TADA3, INSR, STK11, RPS6KA3, TNF, SPTBN5, NEK2, LRP10, ZFYVE1, DHRS7C, KLRD1, CLEC5A, HCLS1, CLSTN1, SLCO2B1, RAB3D, CD96, NECTIN2, DGKG, CHP2, PTPN22, SEC61A1, TMPRSS4, MAPK1, EPX, ITGA6, HMCN2, MOCOS, SERBP1, SLC2A1, USH1G, WNK1, HOXC6, CHMP1B, SFRP2, GAL3ST2, KCNH3, NDUFB1, KCNIP4, MLLT10, YTHDC2, FKBP1B, YWHAH, CD33, RAB10, PTPN1, ITGA8, MATN3, STXBP5L, GBA2, CPT1C, SYT9, FAR2, FAM209B, PAWR, KCNS1, OSBPL9, MYBBP1A, PIP5K1C, TRAF6, ESPNL, CLPTM1, CHAC1, SLC38A5, MTUS1, FOXI3, PIAS1, SMO, TGFB3, HMOX1, TMEM132A, PDCD1LG2, RPP38, PPP1R12C, TAF9B, CHCHD6, FASLG, NOS3, F12, PIK3R6, PLK1, MYO6, RND2, JAG1, PRSS3, RHOC, OTOP1, LYN, NOA1, IL7R, PPP1R9B, KCNS2, TOMM22, STAT5B, HTR1A, CORO1C, SPG11

Column: peerj-13-20467-s006.xlsx-c5_go_v2023_2_Hs_symbols-Unnamed_282
Genes (627): PSTK, CYSLTR1, CDON, TPH2, FFAR2, CHRM3, EIF2AK2, CDK5, MAGEF1, SPINT1, RIOK1, CTNNB1, HOXA2, IL4, EGFR, PITHD1, DTX4, TOR1AIP1, FOXD3, HDAC1, SLC6A8, DLD, COPA, NCOR1, RHOG, PIERCE1, GOLGA8K, CILK1, STYX, MAP1A, PTPRJ, CERK, PKD2, H3C2, NABP1, GRIK4, KBTBD7, SH3PXD2B, CEP72, GK5, RAP2B, GABARAPL1, DNAAF8, OR52L1, WNT2, IGF1, IFT54, H6PD, PLA2G3, HSP90AB1, KCNS3, RNF213, GRID2, P2RX6, S100A9, GET3, ERF, NPRL3, UBE2O, STIM1, SASH1, HTATIP2, STIM2, CSF2, SHARPIN, KCNH4, RXRA, SCN3A, MGARP, TNFSF4, MED19, MAPK14, MOCS1, NLRP6, SEC16B, CENPF, TBC1D20, DDR2, SIRT2, PIP5KL1, IL2RA, FBXW11, NGFR, P2RX4, CTNS, GFI1B, MAP2, SNAI2, FGG, STAT3, DAB2IP, DDB1, PPARA, NUPR1, ENPP2, DAG1, CX3CL1, CHAC2, OXTR, NEU1, FLT4, EIF5A, LDLR, CSPG4, UBE2D2, RDH13, CFAP58, SLC26A2, GBF1, TEKT3, MTLN, TSPAN6, NCBP2, NSUN5, RSAD2, TMED3, SLC11A2, PDE3A, TRIB1, FOXP1, IQGAP1, CHRNA7, NCF1, ST3GAL6, CYP3A4, PLAT, PUS7, PTPN6, GADD45A, GJC2, HVCN1, VAPB, KLK6, SLC25A24, IKBKB, TGFB3, KCNJ1, EID2B, GABBR1, E2F1, IL4R, MKKS, CYCS, KIF18B, MPC2, KLRF2, MID1, SRPK1, LRP5, IKBKE, RECK, CLEC7A, LGI1, PACSIN2, STK4, SPRY1, NUP58, OR4N2, NPHP1, EPB41L4B, MYOC, RFWD3, CGB7, GCFC2, TET3, TACSTD2, HSPA1B, FASN, MBIP, SEMA4F, GAL3ST3, ZNF436, PDCD10, PTPN2, F2RL1, TBC1D3L, FAT1, RNF113A, SLCO3A1, ECSCR, NUDCD2, PRSS33, SLC20A2, GNB4, DDX3X, KDM8, IDNK, SRC, CLPB, CD2AP, SLC5A3, MCU, TOB1, CYP4A11, SLCO2A1, MDGA1, TULP1, PTPRA, RDX, CTSW, CHD5, IRGM, FZD8, IL9, FGF6, PDE5A, SNAP23, EXOC3, MRPS35, COX17, G6PC1, PDCD6, GATA4, TREM2, PUM2, MLLT3, LILRB1, H4C1, CDH13, PAQR3, RAB32, GPR155, IL6ST, MAP6D1, COQ8B, CFAP100, GALP, MDM2, EEF1G, S100A10, PI4KA, OST4, HYAL2, SLC7A5, FBXO7, MAPK8, KIF2C, MYOZ1, SREBF2, PIK3CD, TIFAB, GALNTL6, NOCT, GDF15, CRNN, HAP1, GPAA1, FLNA, DTL, LIMS1, MYCBP2, SOAT2, LUC7L2, MED10, MBD5, CCR5, DSN1, PCSK1, RNH1, OR51A2, HTR1B, SYT3, HEYL, FZD7, EDA, PNLIP, PLPP1, PTP4A1, ODC1, DCBLD2, NDUFB10, NEUROD2, HIPK2, KCNC2, HOGA1, SFN, NISCH, RANBP9, INPP5J, MRPL51, ENPP1, FNTA, TANK, CNTN4, CRIPTO, SERPINB4, SOX2, GBP4, NLRP2, NLRP12, SNX6, TNFRSF14, MAPT, PLEKHG5, CUL4B, PTPRO, HNRNPLL, GLMN, SRF, RNF10, LIMK2, MICU2, LACRT, TECR, MCHR1, FMR1, SMC4, CREB3, EIF2AK4, FBXL5, CCKAR, IFNA2, ERFE, SPRR4, KCNE2, DGKZ, ITGA9, ITGA2, ESRRG, YTHDF2, FOLR1, CPEB3, HNRNPU, SLC38A6, KIF12, CDC7, PITPNA, RPL38, SELENOS, RAB11A, NUDC, CLSTN3, PLS1, GRB10, TFRC, KIT, HTR6, NGF, IKBKG, STAT6, EFNA1, CLCC1, OR51V1, ITM2C, SLC1A1, PRDM13, TAF7, SV2B, PLAAT5, GH2, KCNJ8, VANGL2, MTX1, KMT2D, NOD2, RHOA, ITGA7, SKOR2, PKMYT1, INPP1, CHD1L, IMMP2L, CLOCK, HFE, SYDE1, CLSTN2, TNFAIP6, IRS2, CLTRN, MMP8, CYP8B1, TACC3, H2AX, PRDX3, MZT1, JMJD6, PIBF1, RGL3, TMEM43, UBR5, KCNA5, ROCK1, VSTM4, SSH1, NPPC, EGR3, KCND3, EML3, EDNRB, NBN, FES, CPE, HES2, MSH3, HDAC6, SRD5A1, MAPK10, ROBO2, PPP1R14D, TBX21, KCNE4, EXTL3, TMEM182, STK25, PRDX5, FGFR2, CHD6, TMEM183A, PPP2CA, FPR2, TGFB1, FOSL1, JAK1, ZWILCH, OSBP, STAT5B, RAB8A, LYSMD3, NR1I2, GJB2, EIF4G3, XBP1, CNR1, CHCHD7, RAB11FIP5, MCOLN1, UCHL5, PIM2, PODXL, LRRC19, TRIM37, GPC3, NPL, RPS14, RAC2, FOXJ1, EFCAB7, ATP5MGL, CHMP6, DEFB104A, PLXNB1, RELL2, PHB1, WFS1, HIF1A, DLGAP4, PRUNE1, RPS6, RABGEF1, STXBP6, RBBP4, SLC2A4, PRNP, CLPTM1L, SOX9, GTSF1, LRRC14, SUFU, SERPINA4, EHMT2, NEK7, ENKD1, LCTL, RBM4, JAK3, MYO7A, VAMP8, KAT2A, CCL3, TRIM21, CCR1, RPS27L, SOCS2, CDC37, DMTN, TRAF7, PDXP, EDNRA, NEFL, TOMM40, CSF3, MAP2K4, KDM1A, NRP1, GAS6, MATN1, COG4, RPGRIP1L, SERPINE1, PAK1, GRB14, MARCHF5, CLCA4, DHDDS, ZCCHC4, NTSR1, CSNK1A1, WNT9B, LAMTOR5, LEP, SPAG17, MYL2, MEF2C, EOMES, TUBB4B, HLA-DRB1, SLC17A2, CDKN1A, GAPDHS, PLK1, PTPRC, HSD17B8, CSK, FGF1, PBX3, JAM2, SCNN1A, WASF1, ERBB2, UBE2V2, NHERF1, HMGA2, PPP1R14A, FANCA, DYNC2H1, DUSP2, RB1CC1, UBQLN2, CHST1, TENM1, CYP2A6, GTF2H2C, LY6G6C, SMPD1, NUDT8, KY, SYTL5, FAM50A, PLN, SPINK5, CUL4A, MFNG, NECAB2, FOXC2, CEP43, KRT18, WNK3, CLDN17, FGF13, IGFBP6, PRKAG2, RAB4A, ZBTB46, ESRRB, H2BC6, SUPT3H, DERL1, ERCC1, INTU, TIPIN, SMAD4, ERBIN, GPR156, DIAPH1, STRIT1, PRDX1, RFPL2, DCN, SSTR5, PANK1, PLA2G1B, RHOQ, NLRX1, CD4, SELENON, MTMR3, FHOD1, MAGOHB, RPS6KA4, HOXC9, WNT8B, GAPDH, TBX20, NDUFAF2, GALNT3, TLR2, FSTL4, TMBIM6, DHRS7C, CELA2A, FBXL14, RLIG1, MEPCE, PPIB, GATA3, G2E3, TMEM38B, KCNS2, RPP40, NOS1, RASAL1, GORASP1, WNT5A, KNDC1, TRIM39, MBOAT2, OR2T10, DTX3L, KAT2B, FOSL2, NFKB1, HOXA4, TSPY10, WNK1, DRD3, NR3C1, EVL, GLYCTK, WNT7B, DPP4, OTX1, CCDC198, GPD1L, CHMP2A, PDE8B, RBM19, RNF19A

Column: peerj-13-20467-s006.xlsx-c5_go_v2023_2_Hs_symbols-Unnamed_283
Genes (608): MLST8, KCNMB2, STRADA, FOXJ2, LAMA5, FOXE1, DNAH1, SCN3B, HIPK2, KPNA1, JDP2, RGL4, MANF, PIERCE1, SREBF1, NOD1, TRAF3IP2, GIGYF2, PGR, MID1IP1, SESTD1, PPID, PTPRE, PRKCA, G6PC2, WNK1, TSPY2, PLK3, ZBTB16, KCNH5, EPHA4, COPG2, PDCL3, LILRB2, RBBP7, ELF4, TNFSF8, NFKBIL1, PCSK9, METTL16, RHOA, SYPL2, SEMA4G, H1-1, IQGAP1, PTP4A2, SEC22B, PARM1, KSR1, GPC4, GAK, TRIM22, GRB10, EEF2, PREB, CNOT1, HIPK3, ROCK2, CREB3L1, L1CAM, IGF2, CNTN1, PLB1, DDX5, SOCS1, LIMS2, GABARAPL2, GDF3, EDN1, DEFB104B, RPL6, KCNS3, KIF13A, DNAJA1, CLDN3, PTPRQ, FHOD3, SPOCK1, SLC25A25, HNRNPA2B1, FBXL6, PANK3, CLDN4, CNTN5, EPB41L5, TLR2, SUPT4H1, MED24, NUP62, TRIOBP, PLK5, NUF2, ZNF439, ZBTB7B, ENKUR, TNF, TOR1AIP2, LRGUK, UBD, ITCH, CTDSP1, CLTC, SLC2A8, P2RX7, NUS1, SYDE2, NABP2, DLG4, PLG, NLGN1, EP300, DTX4, SCNN1B, RNPS1, CLCN1, HOXD1, FIBIN, SERPINA12, MIB1, PNLIPRP2, WNT8A, KCNB1, LDHA, FTO, TNC, UCMA, CLPTM1, PPP2R1A, SMDT1, UCN, HFE, DDX11, SNW1, CEP76, GCG, NFE2L2, LDOC1, PIK3CG, PLPP2, UBQLN4, GCA, SPAG6, WNT7A, TMED4, SSH2, NLRP3, GKAP1, INSR, STX1A, MAPK11, SMAD7, IL10, GORASP2, PPP1R15A, GNPAT, MERTK, RTN4, PIK3R2, MMP12, SLC26A3, ELANE, MBTD1, C8orf44-SGK3, NF1, ENPP2, TFRC, PTRH1, TGFBR2, MSH6, ZWINT, LGALS9, POU2F3, CRY1, MYO7B, LUC7L3, TBX3, SMC5, PPP1R14B, PRSS36, JMJD4, SPINT2, JAM3, TNFRSF11A, HOOK1, NKX2-1, FLNC, FGA, PRDX6, GLRA1, WNT9A, FBXL15, NLRX1, FGF10, CFAP70, CSH1, CCR2, IL12A, PRKAG3, NR1D2, MIIP, IMPA1, CHD5, ZCWPW1, TCF3, SYK, CHMP7, OPRK1, GHR, PSMC6, H4C11, NOS3, SOD1, HGF, FADD, HYAL1, MED11, CSNK1A1, ESX1, RORA, MDM2, FMR1, NOP2, NUDT9, NTN1, CELSR1, TMOD1, USP34, MARK2, EIF5A2, HSPA8, XRCC5, PTPRS, CNGA1, WASF3, HTR7, IRX3, TEX101, DUSP4, SERPINB1, RBM4B, ERC2, LAT, D2HGDH, LRRC19, SASH3, SLC8A1, RGCC, RHOH, PLA2G3, GATA3, DPYSL3, CFLAR, KCNJ10, ERG, HSPA2, EXOC3L1, NDUFB11, SLCO4A1, CFAP126, STK11, VCP, GOLGA8M, PKN1, SH3GL1, IFITM3, CDH2, ISG15, CCDC22, EGLN1, DCSTAMP, IRF3, NANOS2, KANSL1, DUSP12, GRIK5, HAPLN1, SOCS3, DTL, SIRT1, LSM14A, MICU3, TARM1, GMPPB, PDPK1, NIBAN2, E2F2, STAT3, SNAI2, SAA1, TULP3, KCNE3, MYL3, STAT1, IL33, CHAT, MFSD2A, NPR2, MAB21L1, FGF16, ITGAD, STYXL1, FBXW7, RNF113B, GAS6, CHDH, RBM20, TGFB1, CCR7, CLSTN3, SIX1, HOATZ, MMP9, NPHP4, GLUL, CORO1C, NEDD4L, MAP4, STX18, HSD3B1, SLC2A10, DHRS9, CTSS, OR52A1, MTX2, HES3, VAX2, SYT4, RAB3GAP1, RAP1A, DYNC1I1, RHOQ, CTSZ, FBXO8, TNFRSF4, LY6G6D, SNX3, F2, TRAF2, CHD8, CHST10, EEF1A2, MKKS, TIAM1, RAB34, GAL3ST4, TRMT10B, TOMM40L, INPP4A, FRMPD2, HTR1D, MYOZ2, DLL4, RAC3, P2RX5, PLCG2, LGMN, PLCB1, RAB8B, TRPC4, ERN1, KDF1, NCOR2, TMBIM6, PHB2, KLK8, SLC17A3, RNF112, EFNA3, FANCB, GPER1, PRF1, FAM9A, PHACTR4, CPAP, GAPDH, NLRP2, VIPAS39, NUMA1, PDLIM1, TBC1D4, DLG1, COIL, TSC2, PA2G4, F11, PPARG, RBCK1, HYAL2, CEACAM1, PIM3, MLLT6, EDAR, DCC, PDE5A, CITED1, EIF4ENIF1, RPL13, KCNC3, SLC12A2, SAPCD2, KGD4, MAP2K5, NECAB2, NIN, CHMP2B, HPRT1, EIF2AK4, ERI1, KCNU1, CCL19, TM9SF2, SLC8A3, EZR, ITPKA, CYP3A5, FOXO3, PPP6C, SLC1A2, TMEM43, RIOK2, CR1, GRB2, PAPSS2, GATD1, CLIP3, SRPK2, TBK1, TAL1, EEF1A1, SOX4, MATN2, NOTCH1, RASGRP2, TRIB2, ISL1, KIF3A, GPR107, NGFR, PRDM8, KIF22, MRPL52, PLK1, GBA3, NQO2, CDON, RACK1, GTF2H2C_2, FAXDC2, KHDRBS1, CPN1, TRMT112, IGF1R, GEMIN2, TEK, CPLX3, MEF2C, DAB2IP, NMB, WNT3, MARCHF6, MAPK9, SVIP, ITPR1, LCK, MTCL1, WT1, MTOR, ROBO3, RPS3, MAP7, DAG1, TTC36, FOXE3, FIS1, CYP4F12, RAB23, IL1R2, CSNK2A2, HLA-DRB3, ING1, EEF2K, HAP1, MECP2, EIF2B1, KBTBD8, JAK2, H3C3, DBN1, CSF3R, TAT, CTR9, SPTBN4, CDK1, CD300A, EXOC1, MCHR2, SPHK1, CHD2, P2RY1, NR4A1, ENPP7, OVOL2, STK39, TENT4A, RABGAP1, GPN1, RET, RFPL3, SV2A, SLC22A12, DRGX, TRIM4, H2BC7, CX3CL1, INHA, OSTC, CSNK2A1, OR51A4, GABARAP, SUSD4, DHRS3, UBQLN2, SLCO2B1, CDC42, PYCARD, OR2T11, STIMATE, PRKAA1, TAMALIN, UBE2D3, IGFALS, MDK, RHOT1, DDX28, KCNE5, CD40, CYP11A1, HNRNPM, DERL2, PARK7, NUCLEOLIN, IPO7, GRID2IP, IL2RG, HAAO, OR4N4, WNT5A, ERCC2, NETO1, ATP5MJ, GBP5, NEU3, SFTPD, CHRNB2, KLRK1, MTMR2, FGF7, KATNA1, NBL1, NEIL1, SHC1, CX3CR1, FOSL2, NCF2, GALR1, HOXA5, PTPRC, EFCAB9, CHD7, CHRNA7, GLCE, RAB5A, HDAC2, PDX1, FPR3, STAT5A, FFAR3, GARS1, KMO, LYST, SRF, CUL7, HOPX, MAP1A, KCNE1, TLR4, DHFR2, FOXP3, ZMPSTE24, WNK4, SERPINB5, FAT3, PITPNB, RPS6KA5, CERKL, LACTB, RPS18, SCARB1, CDK5R1, TIPRL, MOCS2, SLC38A7, PIK3R1, RNF19B, FOXA1, NRROS, FZD9, ITGA8

Column: peerj-13-20467-s006.xlsx-c5_go_v2023_2_Hs_symbols-Unnamed_284
Genes (625): SCTR, FAM3A, KCNV1, DYRK2, MATN3, PDGFB, KDM2B, NMI, NEURL1, PMAIP1, DRD1, CSNK2A2, SOCS3, RCC2, WASHC2C, GPM6A, PLBD1, CTDSP2, RAB38, CLBA1, SCN4A, GFRAL, NCKAP1L, GCLC, CHRND, HACD1, ITGA3, NDUFB2, TCIRG1, SAFB, CLCN2, PRKCE, PARD6A, TSPYL5, FOXO1, MCF2, DBN1, FXN, SLC17A4, UCHL1, TLR4, FNIP1, SLAMF1, CDK16, GATA1, SLC61A1, NODAL, MAPK1, MAPK12, ESCO1, SYNGAP1, NEUROD1, CACNA1B, SRRM4, KCTD10, RPS6KA6, CRACR2A, GREM1, CX3CL1, LDLR, FOXF1, PPP1R15B, ETS1, TBC1D13, MYC, LRRC8A, CUL5, ISL1, PARK7, TOR1A, COL16A1, MLNR, KIF23, SIX4, NLRP3, CEP85, SRPK3, PITPNC1, RIPK2, CDK5R2, MAP1B, RARA, KCNG2, NUP62, NFAM1, RPL7, RUBCNL, MAB21L2, GNE, HGF, SYNE1, RINT1, KCNMB4, GLRA3, HHLA2, SOCS4, CD14, SPINK1, NCOR1, SPRY1, PNP, USP47, PLCG1, DUSP1, CLN3, SOX9, KCNC4, RHOT2, SERPINB6, MED25, CD300H, SMARCC1, DMAC2L, STK39, JCAD, MBTPS2, SERPINB3, MAPKAPK2, ATP5MK, METTL3, PCSK9, CREB3L2, PAGE4, PTP4A3, HRAS, NAF1, ENO1, GRB2, PUM2, RHOB, NFATC4, CSH2, TEP1, OGDH, GRIA1, ST3GAL4, RAP1B, PXN, SLC1A3, SYNCRIP, CCDC47, MAP2K1, GAS1, NLRC3, FBXO9, LILRB4, SEC23A, TBC1D5, GPR137, SEMA5A, NTRK1, SLC13A2, FTO, FGF8, PDGFA, CHSY1, MEGF10, LGI3, JAK3, TSPY3, CD22, HNRNPD, TM7SF3, CPNE1, FBXL7, TMED5, CHST11, PLPPR5, RPS14, GNA13, DEFB105A, ENTR1, PALB2, XRCC6, SCNN1D, ZNF440, IGF2R, TBX5, WNT7A, DAZAP2, PRSS37, RBM8A, OR4N5, PLA2G4A, CUX1, GBP6, FICD, EIF2B1, UBE2I, FBN1, SLIT2, MET, CHPF, TBKBP1, IGF2BP1, L1CAM, SSH3, GOSR1, LYZL4, TOMM5, HIRA, MAP9, FOXA2, HOXD10, STAT1, STAT5A, SLC38A8, S100A14, STAC3, TNFRSF14, KCNH6, RHOA, NOD2, HTR1E, STING1, NR4A2, UNC119, SESN2, FAM9B, FURIN, G6PD, FGB, EGR3, TRIM25, GCK, HPD, INPP5K, TOR1B, KYNU, TMEM106A, TYR, PLPP3, PRKG1, RAB5B, NUP62CL, SCN3B, NOP53, GRB7, DHX58, TRPM8, TGFB1, TBPL1, HELB, H3C4, PTPRJ, GPR158, GBA1, ROCK1, FOXA1, HLA-DRB4, H1-6, SLC22A5, SMO, GIPC1, ZEB1, DERL3, SCGB1A1, F2R, CD44, PARP9, FCGR2B, PIK3R1, TMEM25, GPC6, HTR2A, TMEM109, STX4, SPANXB1, IGSF1, NPHS1, CERS1, PF4, PNLIPRP3, PTTG1IP, ITGAV, RNF6, WWOX, KCNE2, STYXL2, NEU3, DCT, HNRNPR, NUMA1, HMGCR, KLKB1, PISD, NMBR, TOP1, GCGR, OR51A7, KCNJ11, EHMT2, INSRR, EPHA5, SLC25A26, TRIP4, LY75, GATB, TCF21, ITPRIP, SYK, RPS19, TMEM53, SLC39A12, IQGAP1, CREB1, VOPP1, PRDM1, RPL7L1, NOX4, CNTN2, GATM, TICAM2, SUFU, P2RX6, EXOC2, IRGM, ELL3, NKX6-1, KMT2E, CPQ, POU3F1, FKBP1A, GTF2H3, HSD3B2, MMP13, PECAM1, SPOCK2, PINK1, RAB3GAP1, FOXC1, SLCO4C1, F13A1, CHD4, IQGAP2, GLMN, TBCD, F12, SPARC, LIMK1, CSNK2A1, OC90, STAT5B, STRA6, IL10RA, FLII, H4C12, RHO, ITGAE, RFPL4A, CORO1A, RAB3GAP2, INHBA, KIF14, PIP5K1A, CYP3A7, NLGN1, SLC24A1, E2F3, DHODH, UIMC1, LAP3, ETFBKMT, VPS13A, PLEKHA4, YBX3, MRPL53, HSP90AA1, MT-CO1, ERN1, RBM22, XIAP, TRAF6, PHLDB2, THOC1, PDCD10, PPP1R14C, CELSR2, SLC11A1, CCR5, MRPS5, UBE2D4, HDAC6, TK1, METTL25B, RC3H1, CLDN4, STOX1, DNAJC10, MED12, NRAP, EFNA1, PDZD11, PQBP1, PPM1A, SPN, KDM4A, TRIB3, KANK1, RAF1, PSMD10, DTL, MARCHF7, NR1I3, DCSTAMP, KANSL2, DAGLA, NIN, DMD, ERFE, DDX60, MOCS3, NLRP5, GEMIN4, PDXP, EEF1A2, CEACAM20, EPCAM, ERCC3, IL12B, CSNK2B, MYO9A, IL31RA, MTSS1, PITPNM1, ENTHD1, ZFP42, UBXN2A, DYNC1LI2, HARBI1, KARS1, P2RY4, MED1, INPP4B, HTT, EFHB, CFAP77, NEDD4, NCAPD2, TRAF3IP2, CHCHD1, MYL4, TLE1, LAT, ITPR1, MAP3K5, CYP11B1, P2RX7, PARP3, KCNE4, PHOX2A, DCN, SLC8A3, SPP1, TMEM67, CEP120, OR2T12, WNT9B, NR2F2, RGS10, EFNB3, CLIC1, CX3CR1, FANCC, CXCL12, TSPO, NTSR1, PRKAA1, PC, CEBPA, CHD8, RAG1, SCIN, EPB41L3, OCSTAMP, SV2B, RACGAP1, PLK2, WDPCP, TPCN1, DUSP5, RGS4, EDN2, EEF2K, ROR1, SLC39A8, MYBBP1A, DYNC1H1, NEDD4L, MFAP3, GCHFR, GRIK1, RALA, DIO1, SMC6, EIF5AL1, PNPLA3, WNT8B, HAPLN2, FFAR4, ZC3H12A, KIF13B, MAP4K2, CNOT2, IMMP1L, TERB1, H2BC8, NFKBIA, FRMPD4, LAMA2, FBXL16, HSPD1, GBP1, PTRH2, MAGOH, TNFSF9, PIBF1, CTC1, LRRK2, PIERCE2, CHD7, FOXJ3, FGF2, PRMT3, KIF3B, GMDS, RHOD, OR52M1, KCNT1, EIF2B2, CFAP157, HOXA6, IMPA2, PPIE, MTNR1B, CHMP3, DBF4B, MMP2, FPR1, GALR2, SLC26A4, HOXA2, CDK10, SH3GLB1, RHPN1, CNGA2, TRIM40, CYP4F2, STRADB, SREBF2, NLRP4, HES4, TACR1, SRARP, CHORDC1, DNAH10, PARP4, IGFBP7, SYT5, CLU, CNTN6, GRIN1, TLR3, MICAL2, TMOD2, IBTK, UHRF1, PREX1, LEP, SIGLEC16, RIOK3, EFHC2, JAGN1, EMB, LIN7A, CHM, KATNB1, NEIL2, PSRC1, FGF18, WNT3A, SLCO3A1, USP15, DEFA1, MTX3, CLTRN, LAMTOR1, FMN1, EMILIN1, S100A10, NACC2, DDX3X, LTF, TRMT2B, CCL2, RORC, PRKCI, DMBT1, GAL, G6PC3, CUL1, SCNN1A, FABP3, PRKCD, ELANE, ISG15, EDF1, MAPT, GAN, CSNK1A1L, MRPL58, MNT, RNF2, GCA, MNS1, GLB1, FDX1, SRSF6, GOLGA8N, RNPC3, ID1, PTPRT, LETM1, CDC42EP2, SUPT5H

Column: peerj-13-20467-s006.xlsx-c5_go_v2023_2_Hs_symbols-Unnamed_285
Genes (617): TAB2, F2, NEDD4L, NKG7, MATN4, FBXW11, SPATA16, MAPK11, CHTF8, PIKFYVE, PHPT1, EIF2B2, CAD, HPGDS, FKBP1B, LIN7B, GRIK2, DAGLB, IMMP2L, EDNRA, SNCA, TBX21, ITCH, SRRM1, GALR3, SLCO4C1, HASPIN, G6PD, S100A8, FBXL17, SLC9A1, FOXF2, CD34, POU4F1, NMUR1, TREM2, GBP7, TWIST1, TOR1B, PLBD2, EPHA7, KANSL3, CTCF, TMEM97, SV2C, CTDSPL, KDR, LDLRAP1, CFAP161, KCNN2, DUSP3, CD24, NLRC5, JAK1, RNF20, PVR, IGF2R, CHML, MAVS, TOMM6, CEP131, CXCR4, SUCLA2, NDUFB3, RIPK3, IFT20, NAV2, FRRS1L, MLXIPL, ESCO2, PFN1, TBP, PML, GPR137B, EEFSEC, CHEK1, FGF4, MT-CYB, DRC4, NUCB1, GDNF, TSG101, GREM1, RHPN2, SYT6, RHOA, SLC26A2, MYH13, SARM1, CLN8, TMOD3, CFAP90, IL10, TGM2, TMEM88, IL1B, MAP2K2, ETS2, GBA2, TLR2, NABP2, PTGER4, OR2T2, DDAH1, SLC24A2, NOD1, OSBP, CMKLR1, LEPR, PER2, EIF6, ITGAL, RAB3GAP2, ICOSLG, EP300, PLEKHB1, NF2, TRIM26, PRSS38, HRG, IFNG, KCNE3, GOSR2, CDK5RAP1, GOLGA8O, F5, OSR1, MUL1, STMN1, STRIT1, STRA6, TLE2, CREB3L3, FASLG, TUBA1C, SKI, DIPK1A, EPPK1, IGFBPL1, GMIP, EFHD1, MFHAS1, GCK, OR4P4, FANCD2, NOG, MAF, SRC, GATC, MRPL54, TNFRSF1B, CNOT9, GBGT1, GCNT1, KCNH2, H1-7, TK2, MEF2A, ZNF318, MMP2, RHOB, PWP1, ZMPSTE24, KCND1, PROP1, CCDC51, RFPL4AL1, PDIA3, PTRHD1, ELAVL1, CHUK, FGF8, PLEKHA5, TCF15, MICOS10-NBL1, PHOX2B, GCH1, CLIC2, MCPH1, NMI, SMOC2, FAM107A, LILRA2, KLF11, ITGB1, HOXD3, MTOR, SPOCK3, GNA12, IRS1, IKBKB, STOX1, CEBPA, PLXNA1, MPC2, NAE1, PDGFRA, SPHK1, FLNA, SYT11, PLPP6, STK11, LAMB2, METTL2A, E2F4, CNTN5, MRPS6, GPC3, GPR37L1, CEMIP, CUX2, GRIA2, KBTBD8, MST1R, TRMT61B, WASHC3, KAT2B, NEUROG1, KCNJ12, TLR4, GAS6, NLRP5, HADHB, TERB1, EFHC1, TPCN2, CDK11A, P2RY6, OPHN1, DIP2A, CTNNA1, GRIN2A, PLK3, CPNE3, INPP5A, STXBP3, SQLE, SLC13A5, UCP2, GPR35, FZD7, RPL8, ROBO1, USP1, TMED6, LY9, SULF1, ITGAV, FGF9, INSIG1, TSPY4, RIOK2, GLP1R, HIVEP1, CEP97, SUPT7L, CSNK1E, MICA, DESI1, SOD1, RAPGEF2, CELSR3, TM9SF4, OR52N1, RAB21, CYP7A1, SCNN1B, NPHS1, TMEM117, HNRNPU, LMX1A, CIMAP3, RAB10, CPEB1, HDAC9, MRRF, FOXB1, ERP29, TGFB2, KIF14, SMAD2, SH3GLB2, VASN, MAPK12, IHH, DEFB105B, IQCJ-SCHIP1, ZFP91, EPHA2, MREG, UHMK1, GIT1, OLA1, DYNLRB1, P2RX7, SOCS4, NEDD9, KCNT2, STXBP5, SAFB2, DMD, DCSTAMP, FOXC2, KMT5B, USP8, PROX1, SPIDR, SLAMF8, CHDH, SERPINE1, GATA2, IVNS1ABP, STXBP1, RHOJ, ITGA11, INPP4A, OR52A5, SLC8A2, NTRK2, NCOR2, PPM1L, FPR2, PNPLA1, VPS13C, CDK5, NPTN, HIC2, PKMYT1, NR4A3, ZFP42, SPPL3, KIF25, ZC3H8, RGS4, SLCO5A1, CLCN7, RAB43, EIF2B3, STYX, CYP4A11, EDN1, ROCK2, GLRB, EIF2S2, RPS6KB1, DKK1, HSP90AB1, LY96, PNPT1, FBXL8, FOXP1, ESRRB, MED29, PRKCZ, POU3F2, NUP85, MED17, TOP2A, FCRL3, FGD2, KIAA0319, CSNK2A2, IQGAP3, SPTA1, MORC2, KDM5B, SWAP70, PTPA, NAV3, SYNPO2L, STAT5B, H4C13, SRF, DEFB114, RPS15, KCTD11, TGFBR3, MAPRE1, TRIM41, CD74, NEUROD2, PPIH, SCN4B, PAX6, HHEX, SEC61A1, DDX6, CMTM1, FTSJ1, GET3, WT1, OSCAR, CHST12, LIF, RCHY1, CNTNAP1, NPM1, MARCHF8, HLA-DRB5, H3C6, RARA, UBE2N, DNAH11, PAX2, FAM9C, PTPN11, SMAD3, CCL21, MRGPRD, NFKBIL1, GMPPB, FIGLA, DYNC1I2, CNGA3, MAP1S, RAP1GDS1, MAGOHB, USH1G, HELLS, FUT4, KDF1, UBXN2B, TNKS, DYTN, EXOC1, SEC23B, NMD3, MYH10, GHRL, MYD88, PRKCE, SERPINB7, MFSD8, NKX2-1, PARP9, WDR19, OR51B2, NUDT1, PPP1R16B, ZNF487, MYL5, PRDM14, CX3CL1, DBN1, SUMO1, RALB, CD160, PRKAA2, EMILIN2, DNAJC19, TP53, RIN2, GCLC, KIF3C, WNT7A, CREBL2, PARK7, EMILIN1, COL1A2, TBC1D7, KAT2A, DMXL2, HOMER1, KCNH7, NFIA, TRAF5, CIAPIN1, LRRK2, CHFR, NDOR1, SELENON, CHMP4A, NLGN3, SLC38A9, NUP37, RBM23, PDPK1, REC8, PPP1R14D, EEF1A2, PCDH17, FNIP2, METTL3, SCNN1G, KNG1, FMN2, EXOC3, LATS1, MSN, CSHL1, ENTREP1, DEFA1B, SCRIB, LYZL6, TOX, FDX2, NLGN2, TBC1D20, SCO2, PHF10, SIK1, HACD2, LIMS1, SOCS5, GALC, KCNV2, JAML, CLEC16A, TFG, ATP5PB, ERGIC3, GNPTAB, FBN2, NPC1, PAWR, RAB5C, UIMC1, TGFBR1, RIOX2, LACC1, ZC3H12A, PDGFA, CHMP6, CYP11B2, HES5, IRF6, DRD2, SLC25A29, CERS2, CPS1, STX2, LHCGR, MAPK13, PREX2, FGF2, RBM24, VPS11, KCNQ1, INPP5D, PCCA, CNGA4, TERB2, TICAM1, NCAPD3, LARGE1, HTR2B, EPB41L5, MAP6, EIF2AK3, UBE2E1, LGMN, SPRY2, DVL1, WNT9A, SYNGAP1, PCBP2, CDC42EP4, CUL2, ZDHHC2, SLC1A4, F2RL1, CXCL10, TFAP4, DCN, NEIL3, LRSAM1, DCDC1, CRADD, CCR7, RHOU, CLEC3B, ST14, STAT3, ROR2, TMEM165, GRIA1, PELI1, RRM2, PLPP3, PMS2, CYCS, RAD51D, EFNA3, SLC26A5, TM7SF3, GAB2, SLC17A6, PRPF8, FOXK1, SLC6A4, GTF2H4, NFAT5, DMPK, PITPNM1, HTR1F, EGFR, RPTOR, RC3H2, RPS25, HAPLN3, KCNE5, EEF2K, ELSPBP1, MEF2C, XCL1, SEMA5B, NR4A1, IL12A, PIP5K1C, MCOLN1, CSNK2B, PYCARD, IL33, FOXH1, RNPS1, HOXA7, DYSF
